Paper: PMC10651736
Source: Rummagene, which extracts columns of genes from supplementary tables. Genes are given as human symbols even where the study used another organism, and not in the table's order.

Column: Table1.XLSX-Supplementary_Table_7-Unnamed_4
Caption: Click here for additional data file
Genes (92): GALNT2, MC4R, ZNF648, RBM5, BRCA2, EHBP1, HNF1A, LRPAP1, APOB, CETP, PRKCE, ANGPTL1, PLTP, RSPO3, PCSK9, NYNRIN, PEPD, LIPG, SLC39A8, NAT2, ILRUN, RAF1, CYP7A1, MVK, LRP4, GCKR, MSL2, ABCA8, CYP26A1, SCARB1, GPAM, PPP1R3B, MYLIP, COBLL1, MLXIPL, LPL, JMJD1C, IRS1, KLF14, PGS1, MAFB, KLHL8, GIGYF1, ADAMTS3, PABPC4, LACTB, TOM1, SOX17, CITED2, HFE, SNX5, FRMD5, OSBPL7, LIPC, ABO, CD36, SMIM20, MYL2, HAS1, FRK, TRIB1, DNAH11, SNX13, VEGFA, MTARC1, ABCA1, LDLR, LPA, UBE2L3, ANGPTL4, LILRA3, TTC39B, ST3GAL4, COL18A1, HNF4A, INSR, SBNO1, IRF2BP2, MAP3K1, LIMS1, NPC1L1, EBF1, STARD3, TRIM2, TRPS1, INSIG2, EVI5, MAMSTR, MPP3, APOE, HMGCR, XKR6

Column: Table1.XLSX-Supplementary_Table_10-Unnamed_3; Table1.XLSX-Supplementary_Table_10-Unnamed_4
Caption: Click here for additional data file
Genes (35): IL18R1, MBOAT4, TECPR1, BAIAP2L1, SLC9A2, SORCS1, TMTC4, CDC50A, TENM3, XRCC4, STX6, BRI3, RRM1, FILIP1, GTF2E2, SENP6, GRIN2B, TEX15, TMEM167A, SKP2, PTPRE, GUCY2C, SRGAP3, FOXP1, SLC1A3, APLNR, STIM1, IMPG1, ACBD6, GSR, MITF, MYO6, SLC9A4, LMBRD2, RBPMS

Column: Table1.XLSX-Supplementary_Table_11-Unnamed_3
Caption: Click here for additional data file
Genes (5): TMEM167A, GSR, RRM1, GRIN2B, GUCY2C
